Paper: PMC9639779
Source: Rummagene, which extracts columns of genes from supplementary tables. Genes are given as human symbols even where the study used another organism, and not in the table's order.

Column: DataSheet2.xlsx-Supplementary_Table_S1-Supplementary_Table_S1_159_necroptosis-related_genes_used_in_this_study
Caption: Click here for additional data file
Genes (159): SLC25A31, H2AC19, USP21, SLC25A6, CAMK2A, STAT4, CFLAR, IFNA14, PYGM, IFNA4, BAX, H2AC11, H2AC17, FADD, CAPN2, GLUD2, H2AC20, TNFRSF1A, TNFRSF10A, H2AC12, MACROH2A2, CASP8, TRAF2, IL1A, H2AC21, VDAC1, H2AZ2, SQSTM1, MAPK10, RIPK1, VDAC2, SPATA2, H2AC7, VPS4A, FASLG, SHARPIN, ALOX15, IFNA1, JAK2, H2AC25, HSP90AB1, TLR4, PYGL, RNF31, PLA2G4B, ZBP1, FAS, IFNA21, H2AC13, IFNAR2, STAT2, IFNA6, SLC25A4, TNFSF10, IFNA13, IL1B, STAT5B, CHMP4B, IFNG, IFNA16, CHMP7, CAMK2D, TRAF5, IFNGR2, TYK2, PLA2G4C, IFNA5, BIRC3, CAMK2B, CHMP1A, IFNGR1, PYCARD, PLA2G4F, IL33, H2AC15, HMGB1, TRPM7, H2AC18, AIFM1, H2AC4, PYGB, CAMK2G, DNM1L, SLC25A5, PARP1, CYBB, TNFAIP3, H2AC6, CHMP6, H2AC8, PPIA, CYLD, IFNA7, H2AJ, IRF9, CASP1, MAPK9, TICAM1, CHMP4C, JAK1, MACROH2A1, H2AB2, IFNA8, FAF1, H2AB1, SMPD1, STAT5A, SPATA2L, PLA2G4D, PGAM5, H2AC16, STAT1, IFNB1, TRADD, RBCK1, PLA2G4A, JMJD7-PLA2G4B, FTH1, MAPK8, PLA2G4E, CHMP4A, PPID, TNFRSF10B, H2AB3, H2AZ1, IFNA10, XIAP, CHMP1B, HSP90AA1, TICAM2, VDAC3, BCL2, FTL, BID, IFNA2, IFNA17, JAK3, CAPN1, CHMP5, NLRP3, CHMP2B, VPS4B, RIPK3, H2AC14, RNF103-CHMP3, EIF2AK2, BIRC2, STAT6, IFNAR1, STAT3, GLUL, H2AC1, H2AX, CHMP2A, TLR3, MLKL, CHMP3, TNF, GLUD1

Column: DataSheet2.xlsx-Supplementary_Table_S2-Supplementary_Table_S2_Summary_of_differential_expression_genes_DEGs_between_tumor_and_normal_samples_in_TCGA_cohort
Caption: Click here for additional data file
Genes (105): CHMP1B, H2AC4, H2AC16, H2AC20, CHMP4C, H2AC6, SQSTM1, H2AC17, RBCK1, CASP8, HMGB1, H2AC13, CHMP6, TNFRSF10B, CHMP2A, CAMK2B, IFNG, SMPD1, BIRC3, RIPK1, EIF2AK2, PLA2G4D, CAMK2A, IFNAR2, FASLG, TRAF5, SPATA2, H2AC8, STAT2, CHMP7, TNFSF10, CAMK2G, FAF1, H2AZ2, FAS, TICAM1, JMJD7-PLA2G4B, IRF9, SHARPIN, H2AX, PLA2G4F, USP21, H2AC14, PLA2G4E, VPS4A, IL1B, CAPN2, NLRP3, CHMP5, SLC25A6, H2AZ1, TNFRSF1A, BCL2, SLC25A4, IFNGR1, CHMP2B, BAX, PPID, BID, HSP90AB1, PYGM, IL33, MAPK8, STAT1, CAMK2D, TNFRSF10A, IL1A, TLR3, RIPK3, CHMP4A, JAK1, MAPK10, VDAC1, MACROH2A2, CYLD, PPIA, JAK2, H2AC21, GLUD2, PGAM5, TYK2, STAT4, H2AC25, CYBB, CHMP3, DNM1L, H2AC12, PLA2G4A, VDAC3, VDAC2, FTH1, SPATA2L, HSP90AA1, FTL, TRADD, CFLAR, VPS4B, JAK3, MLKL, MACROH2A1, PARP1, TRAF2, AIFM1, FADD, PLA2G4B

Column: DataSheet2.xlsx-Supplementary_Table_S3-Supplementary_Table_S3_Summary_of_univariate_Cox_regression_analyses_of_necroptosis_related_genes_in_TCGA_cohort
Caption: Click here for additional data file
Genes (8): RBCK1, TRAF2, H2AC6, CAMK2B, MLKL, TRADD, VDAC3, RIPK3

Column: DataSheet2.xlsx-Supplementary_Table_S4-Supplementary_Table_S4_Summary_of_multivariate_Cox_regression_analyses_of_necroptosis_related_genes_in_TCGA_cohort
Caption: Click here for additional data file
Genes (7): TRAF2, CAMK2B, MLKL, VDAC3, H2AC6, RIPK3, RBCK1

Column: DataSheet2.xlsx-Supplementary_Table_S6-Supplementary_Table_S6_The_237_differently_expressed_gens_in_high_risk_group
Caption: Click here for additional data file
Genes (30): ARHGAP40, TP63, INHA, ATP6V0A4, EEF1A2, TAS2R30, MUC7, CCKBR, SDR9C7, CLRN1, PLIN1, MMD2, SVOP, SLC26A9, SLC6A3, VCX, NR0B1, CACNG7, MROH9, ELOVL2, KCNQ2, GPR22, TMPRSS11E, TAS2R46, VGF, ANKRD34C, GPHA2, CELA2A, PSG4, CERS3

Column: DataSheet2.xlsx-Supplementary_Table_S6-Unnamed_1
Caption: Click here for additional data file
Genes (30): SH3GL3, HTR1A, REG3G, PCSK2, OR13H1, NLRP5, HMX1, NEUROD1, SYNGR4, CAMK2B, PSG5, DPPA2, MUC16, TMPRSS11F, ACTL6B, GH2, MUC22, PCDHA13, FAM9B, PNLDC1, NKX2-2, MAGEC2, STRA8, DDX53, CRHR1, SPINT4, LUZP4, MAGEB6, KIRREL2, PLSCR5

Column: DataSheet2.xlsx-Supplementary_Table_S6-Unnamed_2
Caption: Click here for additional data file
Genes (30): PAQR9, TRDN, TCHH, MMP8, LMX1A, CRH, PAGE2, PNMT, TCF23, GCG, CHST8, SYCP1, LIPC, NEUROD2, SLC17A6, PIK3C2G, PGPEP1L, CLDN17, FSTL5, CACNG3, CT45A5, SEZ6, UTS2B, WNT3A, EPHB6, ZFR2, OR1E1, SOHLH2, CLPSL1, ZDHHC22

Column: DataSheet2.xlsx-Supplementary_Table_S6-Unnamed_3
Caption: Click here for additional data file
Genes (30): CIDEA, AP3B2, CDH12, MAGEA10, PRSS56, OC90, KRT6C, INSL6, SHISA7, ADIPOQ, RNF17, PDYN, NCAN, KLK5, TPTE, COL20A1, SLC1A6, LCE3E, ANXA8, ZIC4, SRRM4, COX8C, KRT6A, KHDC1L, ZIC1, CHRNA2, ARL14EPL, LEP, FABP4, SERPINB4

Column: DataSheet2.xlsx-Supplementary_Table_S6-Unnamed_4
Caption: Click here for additional data file
Genes (30): GC, CTRB1, IGDCC3, KIF1A, IL36A, TBR1, CNGA3, RPTN, CALCA, GAD2, MSMB, GAGE12J, PSG11, NLRP4, CLEC2A, SIM1, KRTAP10-9, RLN3, CER1, TMEM213, AMBN, ZFP42, DPYSL5, PAGE4, KRTAP2-2, ATP2B3, TRIM49B, ARHGAP36, SSX1, CHRNB2

Column: DataSheet2.xlsx-Supplementary_Table_S6-Unnamed_5
Caption: Click here for additional data file
Genes (29): CHRND, KLK9, KRT14, FGF6, TFAP2D, MAGEC1, CTAG2, LCE3D, FBXO40, LRP1B, IVL, TUBA3C, IRX4, CACNG6, CRNN, MAGEB1, GPR83, NNAT, SLITRK1, CPA1, CLDN6, CHGB, PSG6, CALML5, FOXR2, PSG7, DAZ1, SSX5, ADAD2

Column: DataSheet2.xlsx-Supplementary_Table_S6-Unnamed_6
Caption: Click here for additional data file
Genes (30): PSG9, SBK2, SPRR2B, CRCT1, PPP1R17, PRLHR, SPRR2E, GALP, XKR7, KRTAP4-6, DCAF4L2, UGT3A1, PSG1, SOHLH1, SERPINB13, NANOS2, TFAP2B, NEUROD4, UNCX, CT45A10, GPR50, HRH3, CT45A1, KRT78, KRT5, PNLIP, COX7B2, OR1E2, CHRNA4, LHX3

Column: DataSheet2.xlsx-Supplementary_Table_S6-Unnamed_7
Caption: Click here for additional data file
Genes (26): CLCA4, TMCO2, C16orf90, DMRT1, NKX2-1, PGC, INSL5, CIMIP1, ZNF479, LIPF, NMRK2, ZG16, SFTPC, SLC22A31, AIRE, SFTPB, MLN, MT4, GLYATL2, MAGEB10, SFTPA1, IRGM, SLC5A8, ERVH48-1, HSF5, CALCB
